Paper: PMC7822694
Source: Rummagene, which extracts columns of genes from supplementary tables. Genes are given as human symbols even where the study used another organism, and not in the table's order.

Column: DM2021-8863799.nxml--Type
Caption: fit a LASSO Cox-PH regression model. Using the optimal lamda value, as shown in **Table 1**  Information of the six-lncRNA signature and the nine-mRNA signaturelncRNAHCG11KIAA0087MIATPSORS1C3SNHG11mRNADRGXFAM167AFGGYFOXI2KRTAP2-1TCTEX1D1TTBK1UBE2QL1
Genes (8): DRGX, DYNLT5, FAM167A, FGGY, FOXI2, KRTAP2-1, TTBK1, UBE2QL1
